Paper: PMC11937416
Gene lists read by software from the paper's tables and supplementary files (Rummagene). Names were converted to human gene symbols, whatever the organism studied; row order is not kept.

Column: 41467_2025_Article_58152.nxml-Table_2-Phenotype
Genes (8): APOB, CETP, LDLR, LPA, PRPF31, SLC2A2, SLCO1B1, SORT1

Column: 41467_2025_58152_MOESM3_ESM.xlsx-SD11-Unnamed_2
Genes (11): BST1, CYP2D6, FGD5, KCNH2, LRRC15, NEDD4L, OR10P1, PLCD3, SLC25A31, SLC4A1, SNX9

Column: 41467_2025_58152_MOESM3_ESM.xlsx-SD15-Unnamed_5
Genes (8): APOB, APOE, CETP, LDLR, LIPC, NCAN, RND3, TRIB1
